Source: Rummagene, which extracts columns of genes from supplementary tables. Genes are given as human symbols even where the study used another organism, and not in the table's order.

Genes (11): GBP5, HK2, HMGCS1, IL2RA, IRF4, NAMPT, PSAT1, SLC1A5, SLC7A5, TFRC, TRAF1
Column: Table_2.docx-0-Gene_names
Caption: < 0.05 in CD4+ and CD8+ T cells (Supplementary Figure S1, Supplementary Tables S1, **S2**)  Significantly upregulated proteins in activated CD8+ T cells. Data show more than two-fold up-regulated (FDR < 0.05) proteins in activated CD8+ T cells, compared to resting CD8+ T cells. Changes marked with a plus (+) are significant (FDR < 0.05)  Click here for additional data file

Genes (7): CLUH, GAPDH, IL2, IRF1, IRF9, TFAM, TOMM34
Column: fphar-10-00727.nxml--Target
Caption: and bifunctional methylenetetrahydrofolate dehydrogenase/cyclohydrolase (MTHFD2) (Shin et al., 2017) were found uniformly up-regulated ( **Table 2**)  Metabolic enzymes up-regulated upon TCR stimulationHK2NAMPTMTHFD2SLC3A2TRAF1ICOSGZMBGBP5FASNFABP5HMGCS1TFRCSLC7A5DNAJA1

Genes (14): DNAJA1, FABP5, FASN, GBP5, GZMB, HK2, HMGCS1, ICOS, MTHFD2, NAMPT, SLC3A2, SLC7A5, TFRC, TRAF1
Column: fphar-10-00727.nxml--Gene_name

Genes (85): ACSL4, ACSL5, ANKLE2, ARPP19, ASNS, ATG4B, BYSL, CD74, CLPX, CLUH, CTNNA1, DCTPP1, DNAJA1, DOHH, DUSP4, DYNC1H1, E2F4, EFTUD2, EIF4A1, FABP5, FASN, GBP5, HAT1, HCCS, HEXIM1, HLA-DRB1, HMGCS1, HSPH1, ICAM1, ICOS, IFIT3, IMPDH2, IRF4, IRF7, KPNA2, LARP1, LGALS9, MAT2A, MCM7, METTL2B, MIER1, MRPL48, MRPS31, MTHFD2, MX1, NAA16, NAMPT, NME1, NOTCH1, NUCB1, PABPC1, PDCD2L, PLSCR1, POLR2A, PSAT1, PSMB7, PUS7, REL, RPL18A, RPS13, RPTOR, RRM1, SEC23B, SERPINA1, SHMT2, SLC3A2, SLC7A5, SPTLC2, STAT3, STAU1, TBX21, TFAM, TFRC, TMX3, TOMM34, TRAFD1, TRMT1, TRMT10C, UBAP2L, UBE2S, WARS1, WDR12, YBX1, ZNF24, ZNRD2
Column: Table_1.docx-0-Gene_names
Caption: two-fold up-regulated (FDR < 0.05) in CD4+ and CD8+ T cells (Supplementary Figure S1, **Supplementary Tables S1**)  Significantly upregulated proteins in activated CD4+ T cells. Data show more than two-fold up-regulated (FDR < 0.05) proteins in activated CD4+ T cells, compared to resting CD4+ T cells. Changes marked with a plus (+) are significant (FDR < 0.05)  Click here for additional data file

Paper: PMC6635586
